Paper: PMC6904732
Source: Rummagene, which extracts columns of genes from supplementary tables. Genes are given as human symbols even where the study used another organism, and not in the table's order.

Column: 41467_2019_13559_MOESM4_ESM.xlsx-Figure_1I-Unnamed_1
Genes (8): CCR7, FAS, CD27, CCR2, CD38, CX3CR1, TBX21, CCR5

Column: 41467_2019_13559_MOESM4_ESM.xlsx-Figure_3C-Unnamed_1
Genes (24): CD83, IL6, CCL2, CD33, CCR7, FOXP3, CD163, CD40, CD86, IL4R, CD36, PLIN2, FLT3, CD68, CCR2, TREM2, CX3CR1, CD38, MRC1, IL10, FCGR1A, CD274, ICAM1, CSF2RA

Column: 41467_2019_13559_MOESM4_ESM.xlsx-Suppl_Figure_1A-Unnamed_1; 41467_2019_13559_MOESM4_ESM.xlsx-Suppl_Figure_1B-Unnamed_1
Genes (11): CCR7, FLT3, PTPRC, CD86, CD40, IL10, CCL2, CD33, CCR2, CX3CR1, CD38

Column: 41467_2019_13559_MOESM4_ESM.xlsx-Suppl_Figure_1C-Unnamed_1; 41467_2019_13559_MOESM4_ESM.xlsx-Suppl_Figure_2A-Unnamed_1
Genes (5): CD38, CD40, CX3CR1, CD86, FLT3

Column: 41467_2019_13559_MOESM4_ESM.xlsx-Suppl_Figure_6E-Unnamed_1
Genes (19): CD14, CD27, CX3CR1, CCR7, CD33, NCAM1, IL10, TBX21, FLT3, ITGAE, CD38, FAS, CD86, CD19, CD40, ADGRE1, CSF1R, CD4, SELL
